Paper: PMC13559061
Gene lists read by software from the paper's tables and supplementary files (Rummagene). Names were converted to human gene symbols, whatever the organism studied; row order is not kept.

Column: v1.xml-表2-Gene
Genes (9): ALK, BRAF, EGFR, ERBB2, KRAS, MET, PIK3CA, RET, ROS1
